Source: Rummagene, which extracts columns of genes from supplementary tables. Genes are given as human symbols even where the study used another organism, and not in the table's order.

Genes (15): CYBB, CYTH1, GRN, HK3, HNRNPU, ILF2, MNDA, NCF2, NUCLEOLIN, P4HB, PREP, S100A11, S100A8, S100A9, TCP1
Column: jitc-12-11-s003.xls-Genes_commonly_disregulated_TBP-Supplementary_table_1_TBP_sensitive_genes_proteins_found_in_common_between_this_study_and_Bonilauri_et_al_2021; jitc-12-11-s003.xls-Genes_commonly_disregulated_TBP-Unnamed_1

Genes (181): ABHD2, ACSL1, ACVR1B, ADIPOR1, AGFG1, ANKRD22, ANXA3, AQP9, ARF3, ARF4, ARHGAP18, ASGR2, ATP6V0A1, AURKA, AURKB, BCL11B, CCR1, CCR2, CCRL2, CD6, CD63, CD93, CDC20, CDCA5, CHP1, CLPB, CLTC, CR1, CTSA, CTSD, CXCR1, CYB5R2, CYP1B1, DCAF12, DGAT2, DIAPH3, DNAJC3, DOCK1, DOCK8, DOK3, DSC2, DSE, DUSP10, DUSP3, DYRK2, DYSF, E2F8, ECD, EIF4G1, ELL2, ERLIN1, EVL, F13A1, F5, FAM20A, FCGR1A, FNDC3B, FPR1, FPR2, FRAT2, FZD5, GAB2, GCA, GIMAP8, GK, GLT1D1, GM2A, GMDS, GPER1, GPR34, GPR84, H3-3A, HAUS5, HMMR, HP, HSPA6, HTRA1, IGF2BP3, IGF2R, IGLL5, IL17RA, ITFG1, JARID2, KCNJ15, KCNJ2, KCNN3, KIF13A, KIF18B, KIF1B, KLHL2, LAMC1, LHFPL2, LMNB1, LRRC59, LTAP1, LTBR, MAFB, MAFG, MAML3, MAPK14, MCEMP1, MMRN1, MPO, MPP1, MTHFD2, MYL9, MZB1, NAMPT, NDRG2, NFE2, NLRP12, NOL3, NRG1, NUMB, OTUD7A, P2RY13, PGD, PIGL, PIK3CB, PKHD1L1, PLA2G4A, PLB1, PLBD2, PLD1, PYGL, RAB13, RAB20, RAD23B, RASGRF2, RASSF2, REM2, RIT1, RNF24, RPN1, RRM2, S100A12, S100A8, S100A9, SCART1, SDC3, SEC24D, SELP, SERINC2, SERPINB1, SERPINB2, SIRPA, SLC19A1, SLC26A8, SMIM15, SNCA, SSR3, STRC, SUCNR1, TBC1D2, TFE3, THBD, TIMM23, TIMP2, TMBIM1, TMEM144, TMEM38A, TMT1B, TNFAIP6, TNFRSF17, TNFRSF1A, TOP1, TPP1, TRAF3IP3, TRIM58, TRIM7, TSHZ3, TXNDC5, VCP, VDR, VNN2, WASF1, XK, YWHAG, ZBTB40, ZFAND3, ZNF141
Column: jitc-12-11-s005.xls-Supplementary_table3_clustered-Supplementary_table_3_List_of_genes_found_in_each_PBMC_BMK_expression_cluster; jitc-12-11-s005.xls-Supplementary_table3_clustered-Unnamed_4

Genes (83): ABCC1, ADAMTS9, AJUBA, ANO1, AXIN2, BACE2, CACNA1C, CD44, CDH3, CELSR3, CEMIP, CFAP263, CPNE7, CRIPTO, CSE1L, DDX31, EPHX4, ETV4, FAM227A, FERMT1, FOXQ1, GART, GPT2, GRAMD1A, GRIN2B, GRIN2D, GTF2IRD1, HOXA9, HOXB8, IGFL4, IPO4, IQANK1, KLHL29, KLK10, KRT23, KRT80, LRP8, LRRC36, LRRC8E, MEST, MMP10, MSL3B, NAT10, NEBL, NELFCD, NOB1, NOP14, NOP2, PABPC1L, PAQR4, PHKA1, PKP1, PLCB4, PLEKHB1, PLEKHG4, PRSS23, PUM3, PYCR1, RNF183, RNF43, RUVBL1, SALL4, SAPCD2, SERPINH1, SLC5A6, SLCO4A1, SNTB1, SPATA12, SPTBN2, TAF1D, TG, TGFBI, TMEM123, TNS4, TRAF5, TRIM29, UTP4, VSNL1, WDR77, XPO5, ZNF503, ZNF74, ZNRF3
Column: jitc-12-11-s007.xls-DEG_clustered_tumor-Supplementary_table_5_DEGs_clusters_found_in_colorectum_of_CRC_patients_and_comparison_with_PBMCs_DEGs

Genes (283): ABCG2, ACAP1, ACKR1, ACSS2, ADAM33, ADCY5, ADH1C, ADORA2A, ADORA3, AKAP19, ANKHD1, ANPEP, AOC1, AQP7, ARHGEF26, B3GALT5, BAZ1A, BEST4, BLK, BMP3, BTNL3, C11orf86, C16orf89, C1QA, C1QB, C2CD2L, C8G, CA4, CA7, CADM3, CAMK2N1, CARMIL2, CCDC69, CCL14, CCL19, CCL5, CCN5, CCR10, CD14, CD177, CD19, CD22, CD37, CD3D, CD52, CD7, CD79B, CD96, CDHR2, CEACAM3, CERS4, CES1, CES2, CFD, CHGA, CHP2, CIB2, CLDN5, CLEC10A, CLEC3B, CLEC4G, CLU, CMA1, CMKLR1, CNGA1, CNR2, CRYBA2, CTSG, CYP27A1, CYTH4, DAO, DHRS11, DHRS7C, DLG1, DOK2, DPT, DUSP26, EBF1, ECRG4, EDN3, ELANE, EPHB6, ERAP2, F10, FABP4, FCER2, FCGRT, FEV, FGD3, FOLR2, FXYD1, GAL3ST1, GCG, GCNT2, GDPD2, GFI1B, GFRA2, GGTA1, GIMAP1, GIMAP5, GLIPR2, GLTP, GMFG, GNA11, GNG7, GP2, GPD1, GPR82, GPX3, GSTA1, GSTM2, GSTM5, GUCA2A, GZMA, GZMM, HCST, HHLA2, HLA-DQB1, HMCN2, HPGD, HS3ST6, IL2RG, INPP5J, IQCN, ITGAL, ITPKA, JAML, KCNK3, KLRB1, KRT24, LAG3, LGALS2, LGALS9B, LGALS9C, LGI4, LILRA4, LILRB1, LILRB5, LMO4, LRRN2, LSP1, LTK, LYL1, LYPD8, MAL, MALL, MAP4K1, MEP1A, MOGAT3, MPEG1, MS4A1, MS4A2, MS4A8, MT1F, MT1G, MT1H, MT1M, MT1X, MT2A, MYO15B, MYO1A, MYOM1, NAAA, NAALADL1, NACAD, NCF1, NEGR1, NEUROD1, NHERF4, NIT1, NKG7, OPTN, OSR1, OTOP2, OTOP3, P2RX1, P2RX2, P2RY6, PALM, PCOLCE2, PCSK1N, PCSK5, PDCD4, PDE6A, PDK2, PEAK3, PEX26, PGCKA1, PLAAT4, PLB1, PLLP, POU2F2, PRIMA1, PRKCB, PRPH, PSEN1, PSTPIP1, PTGDS, PTN, PTPRH, RAB37, RAB4B, RASAL3, RBM47, RBP5, RCAN2, RELL1, RIOK3, RNASE1, RNF112, RXRG, SAMHD1, SCG3, SCGN, SCNN1B, SCNN1D, SDCBP2, SEC62, SECTM1, SEMA3E, SGCA, SIGLEC1, SLC17A4, SLC25A34, SLC2A5, SLC30A10, SLC37A2, SLC51B, SMIM32, SMIM5, SMPD3, SNCG, SPIB, SPINK2, SREK1IP1, SST, SSTR2, STAB1, STAP1, STAT4, SULT1A2, SYNPO, TBC1D10C, TBX10, TCF23, TCN2, TDP2, TEF, TEX11, THRB, TIPE2, TLCD2, TLR10, TM4SF20, TMEM140, TMEM253, TMEM82, TMIGD1, TMIGD2, TMT1A, TNFRSF13B, TNFRSF13C, TNFRSF1A, TNFSF10, TNFSF13B, TNXB, TPH1, TPSAB1, TRDN, TRPM6, TTC7A, TTR, TUBAL3, UGP2, USP2, VPREB3, VSIR, VWA5B2, WAS, WSCD1, XDH, ZAP70, ZG16
Column: jitc-12-11-s007.xls-DEG_clustered_tumor-Unnamed_2

Genes (124): AACS, ABLIM1, ADAT2, ALCAM, ALDH1B1, ALDH1L1, ALDH4A1, ANKH, AOPEP, APCDD1, ARHGEF28, ART3, ASCL2, BLACAT1, C2orf15, C2orf66, CACNA2D2, CADPS, CBLIF, CCDC33, CCNI2, CCNO, CDC45, CRB2, CRYM, CST1, CYP4X1, DHODH, DNAH2, DRC4, DROSHA, DUOX1, DUOXA1, EEPD1, EFR3B, ENC1, ERICH2, ESYT1, FGFRL1, FOCAD, FZD3, FZD9, GGH, GMPR, GSPT2, HAS3, HNRNPM, HOXB6, HPN, HYAL1, IGFBP2, IL20RA, IRX3, ITGA6, KLK11, KLK12, KRT6B, L1TD1, LAMC2, LDLRAD4, LHFPL7, LRATD1, LRRIQ4, MARCKSL1, MMP3, MMP7, MSX2, MYB, MYCL, NECTIN1, NECTIN4, NELFA, NETO2, NKD1, NOTUM, NQO1, OXGR1, PATZ1, PAX9, PGM2L1, PIK3C2B, PLA2G4D, QPCT, RAD54B, RARG, RBM19, RCC1, RCCD1, REPS2, RETNLB, RPUSD4, RTL10, SERTAD4, SH3TC2, SLC12A2, SLC22A11, SLC25A29, SLC35E4, SLC4A8, SLCO1B3, SMAD6, SMAD9, SOX9, SP5, SPNS2, SRD5A3, STK38, TACSTD2, TBC1D16, TCN1, TESMIN, THEM4, TLCD3A, TMEM97, TP53, TRMT5, TSPAN5, ULBP3, VWA2, WARS2, WDR72, XKRX, ZBTB18, ZNF202
Column: jitc-12-11-s007.xls-DEG_clustered_tumor-Unnamed_4

Genes (326): ABCA3, ABCA9, ABI3, ABLIM3, ACHE, ACTA2, ACTG2, ADAMTSL4, ADAP2, ADM, AEBP1, AIF1, AK5, AKR1B1, ANGPTL1, ANKRD35, ANO5, APOC1, APOC2, APOD, APOE, APOL3, ARHGAP10, ARHGAP15, ARHGAP30, ARHGAP9, ARL4C, ARSI, ASB2, ASPN, ATF3, AXL, B3GNT3, B3GNT7, BCAM, BST1, BST2, C11orf96, C1QL1, C1orf162, C1orf21, C1orf54, C3, C7, CALB2, CALHM6, CBX6, CCBE1, CCDC8, CCDC80, CCL18, CCL21, CCL3, CD2, CD248, CD27, CD300A, CD300LF, CD3E, CD48, CD68, CD74, CDIP1, CDKN2B, CEACAM21, CHI3L2, CILP, CLCA4, CLCN2, CLEC2B, CMTM3, CNN1, CNRIP1, COLEC12, CORO1A, CP, CPA2, CPVL, CRISPLD2, CRYAB, CSF1, CSF2RA, CTSW, CYGB, CYS1, DACT3, DEMA1, DES, DNASE1L3, DPEP2, DUSP5, EFEMP1, EHD2, EMCN, EMILIN1, EVL, FAM78A, FBLN1, FBLN2, FHIP1B, FLNA, FLNC, FMNL1, FOXP2, FSD1, FXYD6, GAS7, GCNT3, GFRA3, GGT5, GINM1, GLI1, GLOD5, GNG11, GNG4, GPAT2, GPBAR1, GPNMB, GPR155, GPSM1, GREM1, GREM2, GSTM3, GUCA2B, GYPC, H1-2, HAND2, HIC1, HIF3A, HLA-DMA, HLA-DOA, HLA-DPB1, HLA-DRB1, HLA-G, HS6ST1, HSD17B14, HSD17B2, HSPB6, ICAM2, IFFO1, IFI30, IL34, INKA1, IRS2, ISLR, ITGA7, ITGAM, ITGB7, ITIH5, ITPRIPL1, JPH2, KCNH2, KCNK15, KCNMB1, KIAA1614, KLF2, KLF6, KLRD1, KRABD3, KRT15, LAIR1, LAPTM5, LAT2, LDB3, LILRB4, LIMD2, LIMS2, LMOD1, LPAR1, LRRC1, LRRC25, LRRFIP1, LST1, LY6H, LY86, LY96, LYNX1, MEI1, MEIS1, MEIS3, MGP, MILR1, MMP19, MRC2, MRGPRF, MS4A12, MS4A4E, MUC17, MXD1, MXRA8, MYH11, MYL3, MYL9, NDN, NEURL3, NGFR, NHERF1, NHLRC4, NMUR1, NNMT, NPR1, NPY, NTM, NXN, OGN, OLFML3, OMD, OTC, P2RX5, PARVB, PARVG, PAX6, PCOLCE, PDE6B, PDLIM2, PDXP, PDZD4, PER1, PGM5, PILRA, PLA2G4C, PLAAT2, PLAC8, PLEKHO1, PLTP, PMP22, PNLIPRP2, PNMA3, PPM1M, PRCD, PRELP, PRF1, PRICKLE2, PRNP, PTPN6, PTPRR, PYY, RAB34, RAB3IL1, RAB7B, RARA, RARRES2, RASGRP2, RASL12, RASSF4, RBM38, RBMS1, RBP1, RBP7, RBPMS2, RCAN1, RENBP, RERGL, RGS1, RHOH, RIGI, RNASE6, RNF150, RNF152, RRAGD, RSAD2, RTL5, RUNX3, RYR1, S100B, SASH3, SCAMP5, SCARF2, SCML4, SCUBE2, SELENOS, SELPLG, SERPING1, SFRP2, SFXN1, SLA2, SLC20A1, SLC2A3, SLC6A8, SLC7A7, SLIT3, SMARCD3, SP110, SPECC1L, SPEG, SPI1, SRPX, SSC5D, SUSD2, SYNGR1, SYT15, TAMALIN, TBXA2R, TCEA2, TCEANC, TGFB1, TIMP2, TINAG, TMEM150B, TMEM156, TMEM171, TMEM176B, TMEM45B, TMEM72, TNFRSF17, TNFSF12, TNS2, TP53INP2, TRAF3IP3, TREM2, TRPV2, TSC22D3, TSPAN32, TSPAN4, TTC22, TYROBP, UNC5C, VAMP5, VAV2, VIP, ZBP1, ZBTB16, ZCCHC24, ZNF385A, ZNF467, ZNF853
Column: jitc-12-11-s007.xls-DEG_clustered_tumor-Unnamed_6

Genes (353): AAR2, ABCA12, ACAN, ADAM12, ADAMTS2, ADAMTS4, AFAP1L1, AHNAK2, ALKAL1, ALPK3, ANGPTL2, ANOS1, ANTXR1, APLN, AQP9, ARMC10, ARMH4, ATG9B, AZGP1, BFSP1, BRCA2, BRD3OS, BRIX1, BYSL, BZW2, C1orf198, C3orf80, C4BPA, C5orf34, CALD1, CALU, CBX2, CBX3, CBX4, CBX8, CCDC3, CCDC86, CCN4, CCNP, CDC16, CDC6, CDK4, CEACAM6, CEBPB, CEL, CEP72, CETN2, CFAP20DC, CFAP251, CFAP92, CGREF1, CHN1, CHSY3, CIBAR1, CIMIP2C, CLDN1, CLEC5A, CMSS1, CNN2, COCH, COL11A1, COL12A1, COL1A1, COL1A2, COL3A1, COL4A1, COL4A2, COL5A1, COL5A2, COL6A3, COL8A1, COL9A1, COL9A3, CORIN, CTHRC1, CTPS1, CTSK, CUL4A, CXCL1, CXCL3, CXCR1, DBNDD1, DCAF13, DCBLD2, DCUN1D5, DDX10, DDX27, DIO2, DKC1, DKK2, DKK3, DNAH14, DNAJA1, DNAJC2, DNTTIP1, DPH2, DUOXA2, DUSP10, DUSP14, DUSP4, ECT2, EDNRA, EEF1E1, EGFL6, EIF2S2, EIF5A2, ENAH, ENTR1, EPOP, EREG, ESM1, EXOSC8, FADS1, FADS2, FAM89A, FAP, FARP1, FBXO41, FCGR3B, FJX1, FKBP10, FN1, FOLR1, FOSL1, FSTL1, FTSJ1, FUT1, GAL, GARS1, GGCT, GJB4, GNG4, GNL3, GPR4, GPR84, GPX8, GVQW3, GYG1, HCAR2, HEATR3, HEYL, HILPDA, HLCS, HMGB1, HOMER1, HOPX, HOXA11, HS3ST3A1, HS6ST2, HSP90AB1, HSPA1B, HSPD1, HSPH1, IER3, IFITM1, IFITM2, IFITM3, IFT56, IGFBP7, IL13RA2, IL17D, IL1A, IL23A, IPO5, ITGA11, ITPRIP, KIF26B, KLHL31, KPNA2, KRT17, KRT7, LARGE2, LEF1, LIF, LMNB2, LOXL2, LRRC34, LRRC37A3, LSAMP, LTBP2, LUM, LYAR, LZTS3, MAGOHB, MAP3K20, MAP7D2, MARS1, MAT1A, MCEMP1, MDFI, MEX3A, MFAP2, MID1IP1, MKX, MMP11, MMP14, MORC2, MRPL36, MRPS23, MSANTD3, MTERF3, MTHFD1L, MYADML2, MYEOV, MZT1, NALF2, NFE2L3, NIFK, NIP7, NKD2, NOX4, NTAQ1, NTM, NUCLEOLIN, NUDCD1, NUFIP1, OLFML2B, OLR1, OXTR, PACC1, PALD1, PDCD2L, PDGFRB, PDPN, PDX1, PEA15, PERP, PKM, PLAU, PLAUR, PLCB1, PLS3, PLXNA1, PNO1, POGLUT2, POLR1G, POLR2K, POLR3H, POU5F1B, PRIM2, PROSER1, PRPF4, PRRX1, PRSS22, PSMA1, PSPH, PTK7, PUS7, RAB31, RAB36, RAB5IF, RAET1L, RAI14, RASL10B, RCL1, RELL2, RELT, REXO2, RGS16, RIOK1, RIPK2, ROBO2, RPGRIP1L, RPP40, RRS1, RUBCNL, S100A11, S100A8, S100A9, SAXO5, SCD, SEMA4C, SERPINE2, SET, SGIP1, SHCBP1, SHISA2, SIGMAR1, SIM2, SIX4, SKA3, SLC11A1, SLC29A1, SLC2A1, SLC2A3, SLC35B2, SLC4A11, SLC7A11, SLC7A5, SMOX, SNAI1, SOX11, SPARC, SPINDOC, SPOCK1, SQLE, SRMS, SRPX2, SSB, SSRP1, ST7, STC1, STC2, STIP1, STMN3, STPG4, STRA6, STRAP, SULF1, SYN3, TCEAL9, TCFL5, TESC, TEX10, TEX30, TFAP2C, TFAP4, TFPI2, THY1, TLX1, TM4SF1, TMEM158, TMPRSS3, TNFRSF12A, TOMM34, TPD52L1, TPX2, TREM1, TRIB3, TRIP13, TRMT6, TSEN15, TSNARE1, TSPEAR, TTPAL, TUBB3, UBD, UCHL3, UGGT2, UQCC1, VMA21, WDR43, WDR75, WDR90, WNT11, WNT2, WNT5A, WT1, ZFP64, ZFTA, ZNF280B, ZNF391, ZSWIM4
Column: jitc-12-11-s007.xls-DEG_clustered_tumor-Unnamed_8

Genes (384): A1BG, ABHD18, ABI3BP, ACAA1, ACACB, ACADS, ACADVL, ACER3, ACO2, ACOT11, ACP5, ACSF2, ADA2, ADGRL1, ADH6, AFG3L2, AGFG2, AKNA, AKR1C2, ALKBH7, ALPI, AMN, AMPD1, ANKRD13A, ANKRD24, ANKRD40CL, ANKRD9, ANKS4B, ANO7, AP3S2, APOBEC3F, AQP8, ARHGAP44, ARHGEF16, ARSA, ASAP3, ATG16L2, ATG4D, ATOH8, ATP2A3, ATP6V0D1, B3GALT1, B3GNT8, B4GALNT2, BAD, BAIAP2L2, BAIAP3, BDH1, BEST2, BEX1, BIN3, BMP6, BPNT1, BTNL8, C11orf52, C12orf57, C1QTNF4, C9orf78, CACNA1F, CACNA2D2, CALM3, CALY, CAPN13, CAPN5, CAPN9, CASZ1, CBFA2T3, CBLC, CCDC107, CCNDBP1, CCNJL, CD160, CD163L1, CD207, CD209, CD226, CD36, CD6, CD8B, CDC42BPG, CDC42EP5, CDH23, CDHR5, CEP70, CERK, CES3, CFP, CHAD, CHKB, CHRM1, CHST12, CHST5, CIITA, CIRBP, CKB, CLCA1, CLEC18A, CNNM2, COL2A1, COQ6, CPEB3, CPM, CPNE5, CPT2, CRAT, CRK, CTC1, CTSD, CXCL12, CYB561D1, CYP2J2, CYP3A5, DCAF11, DCLRE1C, DCST2, DEFB1, DEGS2, DENND2A, DHDDS, DISP2, DMAP1, DNAJC4, DOCK5, DSCAML1, E2F2, ECE1, ECH1, EEF1A2, EGFL7, EIF4EBP2, ENDOD1, ENHO, EPB41L4B, EPHX1, EPHX2, EPN3, ERBB3, ETFDH, ETHE1, FAM107A, FBLIM1, FBXO25, FBXO33, FBXW5, FGFR3, FMO5, FOXP1, FRAT1, FUCA1, FUT6, FXYD3, GALM, GALNT12, GALNT8, GAMT, GATA3, GGT1, GGT6, GNAQ, GOT1, GPER1, GPT, GRIN1, GSN, GSR, GSTM4, HADHA, HECTD3, HIP1R, HMGCL, HOXB13, HPS1, HR, HSD11B2, IGFBP6, IGFLR1, IGSF6, IGSF9, IKZF3, IL17RE, IL1R2, IL6R, INAVA, INPP5A, INPP5K, ITIH4, ITPK1, JSRP1, KCNF1, KCNG1, KCNJ3, KCNK6, KCNMA1, KIAA0513, KIF5C, KLC4, KLK1, KLK15, KLKB1, KRT19, LAMA1, LDHD, LGALS3, LGALS4, LGALS9, LHPP, LIPH, LTBP4, MAMDC4, MAP3K14, MAPK3, MAST2, MATK, MCPH1, MED18, METTL16, MFSD11, MKNK2, MMP25, MOB3A, MOGAT2, MPDU1, MPND, MSRA, MT1E, MTFR1L, MTHFR, MTMR10, MUC3A, MUC4, MVP, MYO1G, MYO7B, NCOR1, NDRG2, NEDD4L, NEK8, NEURL1, NFIC, NHSL3, NKX2-2, NMNAT1, NOCT, NR1H3, NR5A2, NRGN, OCEL1, OPHN1, OSGIN1, P2RX4, PACSIN1, PADI2, PAFAH2, PAOX, PAQR8, PCSK7, PDE9A, PGPEP1, PHACTR1, PHF7, PHLDB3, PHYH, PHYKPL, PINK1, PKIB, PLA2G4F, PLCE1, PLCL2, PLD4, PLEKHG6, PMM1, PNPLA7, POLD4, PPARGC1A, PPP2R3A, PRKCZ, PRSS21, PRSS36, PTH1R, PTPN18, PXMP2, RAB26, RAB27A, RAP1GAP, RAPGEF3, RASA4B, RASD2, RAVER2, RDH5, REEP2, REP15, RGS9, RHOF, RHOU, RILP, RIMS3, RNPEP, RORC, RPL10L, RPS6KA1, RTF1, S1PR4, SACK1E, SCIN, SCT, SCTR, SDHA, SEC14L5, SEMA4G, SEPTIN1, SERINC2, SESN2, SFN, SGK2, SGSM2, SGSM3, SH2D6, SH3BP1, SHROOM1, SIDT1, SIDT2, SIPA1L2, SIRT6, SLAMF1, SLAMF6, SLC15A1, SLC18A1, SLC22A23, SLC25A23, SLC25A37, SLC25A45, SLC26A2, SLC29A4, SLC30A4, SLC39A5, SLC49A3, SLC52A1, SLC60A2, SLC66A1, SLC67A1, SLC6A7, SLC9A1, SLITRK4, SMPD1, SORBS3, SPDEF, SPINT1, STAP2, STMN4, SUCLG2, SYP, SYT13, SYTL4, TCF7L2, TCIRG1, TJP3, TM4SF5, TMC4, TMEM125, TMEM127, TMEM236, TMEM37, TNFRSF14, TOMM40L, TOP6BL, TPSG1, TRIM36, TRPM4, TSPAN7, TST, TTC38, TTLL6, U2AF1L4, USH1C, VILL, VIPR1, VPS37B, WFDC2, WIPF2, ZDHHC14, ZER1, ZNF575, ZNF784, ZZEF1
Column: jitc-12-11-s007.xls-DEG_clustered_tumor-Unnamed_10

Genes (112): ACBD4, ADH1B, AKR1C1, APOBEC3C, APOBEC3D, APOBR, ARHGAP45, ARHGEF37, ARMH1, BBIP1, BGLAP, BORCS6, BTN3A2, C14orf132, C1QTNF12, C1orf210, C2orf72, CCDC159, CHCHD10, CHP1, CHST6, CIST1, CLRN3, CPTP, CRIP1, CRYBB2, CYB561D2, CYP4F12, DGAT1, ECI2, ENTPD8, EPHA10, ESPN, EXD3, EXOC3L4, FAM229A, FAM3D, FAM53B, FCGBP, GDPGP1, GPRIN2, HRCT1, IDH2, KIF19, KLRK1, LCN10, LCN12, LENG9, LRRC26, LTB, LTC4S, LYRM7, MAGIX, MAOA, MB, MGAM, MIGA1, MKRN2OS, MMP28, MROH7, MRPL23, MUC1, MUC2, MUSTN1, MYL5, MYO1C, NEU4, NOS1AP, NOXA1, NPY4R, NPY4R2, NRAP, NUDT16, NUDT18, NUGGC, PHETA1, PHGR1, PLAC9, PLCD1, PRELID2, PRR13, PRRT1, PTGDR2, PTPRCAP, RBM14-RBM4, RXRA, SERPINA1, SLC44A4, SRSF8, SSTR3, STARD10, SULT1A1, SYCE1L, TCEA3, TLR9, TM6SF2, TMEM120A, TMEM229B, TMPRSS6, TNFRSF18, TPSB2, TRIM15, TRMT9B, UBA7, URAD, VAMP2, YJEFN3, ZBTB48, ZNF395, ZNF397, ZNF429, ZNF580
Column: jitc-12-11-s007.xls-DEG_clustered_tumor-Unnamed_12

Genes (20): AQP9, CD6, CHP1, CTSD, CXCR1, DUSP10, EVL, GPER1, GPR84, MCEMP1, MYL9, NDRG2, PLB1, S100A8, S100A9, SERINC2, TIMP2, TNFRSF17, TNFRSF1A, TRAF3IP3
Column: jitc-12-11-s007.xls-Common_genes_tumor_PBMCs-Common_DEGs_in_tumor_and_PBMCs; jitc-12-11-s007.xls-Common_genes_tumor_PBMCs-Unnamed_4

Genes (18): ABHD2, CDCA5, CYB5R2, DCAF12, EVL, JARID2, LMNB1, MTHFD2, NAMPT, NDRG2, NR3C2, PLBD2, RAD23B, RNF24, RRM2, SLC19A1, TOP1, TRAF3IP3
Column: jitc-12-11-s008.xls-Common_DEGs_BMKs_tumor_PBMCs202-Genes_with_common_dysregulation_pattern_in_CRC_PBMCs_and_tumors_in_datasets_GSE156451_GSE196006_GSE89393_GSE109203_GSE76987_GSE164541; jitc-12-11-s008.xls-Common_DEGs_BMKs_tumor_PBMCs202-Unnamed_1

Genes (85): AGFG1, ANKRD22, ANXA3, ARHGAP18, AURKA, AURKB, CD6, CD93, CDC20, CDC6, CDCA5, CLPB, CYB5R2, DCAF12, DGAT2, DIAPH3, DUSP10, DYRK2, DYSF, ECD, EIF4G1, EVL, F5, FAM20A, FCGR1A, FPR2, GCA, GMDS, GNLY, GPR84, GTF2E2, H3-3A, HMMR, HSPA6, HTRA1, IGF2BP3, ITGB3, JARID2, KCNJ15, KIF13A, KIF18B, LAMC1, LCN2, LMNB1, LRRC59, LTBR, MAFG, MCEMP1, MPO, MPP1, MTHFD2, NAMPT, NDRG2, NFE2, NOL3, NR3C2, OPA1, OTUD7A, OXTR, PCYT1B, PGD, PLA2G4A, PLBD2, PPBP, PYGL, RAB13, RAD23B, RNF24, RPN1, RRM2, SDC3, SELP, SERPINB2, SLC19A1, SSR3, TIMM23, TMEM158, TOP1, TRAF3IP3, TRIM7, VCP, WASF1, YWHAG, ZBTB40, ZNF141
Column: jitc-12-11-s009.xls-Supplementary_table_7_new-Common_DEGs_between_226_CRC_PBMC_BMKs_and_CMS_classified_tumors; jitc-12-11-s009.xls-Supplementary_table_7_new-Unnamed_1

Paper: PMC11590809
